Source: Rummagene, which extracts columns of genes from supplementary tables. Genes are given as human symbols even where the study used another organism, and not in the table's order.

Genes (107): ADD3, DNAJA3, FAR1, NR2F2, DLD, STARD3NL, THRA, KLHL2, CNOT6L, CDK5RAP2, SPATA13, PSMF1, C11orf24, AGA, DMXL1, STRN, TMEM106C, GPT2, DHX33, TXNDC11, PRR11, TPR, PRMT1, CTSA, NOL8, CDX2, THADA, ALDH2, TMED2, ERCC2, ACE2, DEF8, QTRT2, AGL, REPS2, FAM53C, SERINC3, GAS6, FAM111A, ZNF468, CNPY3, KCTD5, PAK4, SNRPG, SRF, SMPD2, NDUFA5, TNKS, JAK2, EPHB2, MRFAP1, TANC2, KDM3B, B4GALT1, GANAB, FLCN, LAPTM4B, HGH1, RC3H2, PPP1R13B, ASXL1, PTPN22, CLDN7, PRR15L, MAT2A, BBX, CLPTM1, TACO1, FABP5, LRRC41, FUNDC2, CDK13, HACD3, PELP1, IGFBP7, RTCA, DRG1, DGKH, COLGALT1, KLF3, CENPH, STIP1, ATAD3A, GNL3, CHCHD6, VSIG10, EIF3G, HNF4G, CASC3, EXT1, CBX2, NOL10, FAM162A, CTTNBP2NL, NHP2, RBM22, ABCA2, COPG1, NUP188, ARSL, DLAT, NIPSNAP2, IDUA, TRIM24, ATF6B, NDST1, COG2
Column: 41586_2022_5311_MOESM14_ESM.xlsx-Extended_Data_Fig_3f-Unnamed_8

Genes (506): EIF4H, TBC1D14, ENTPD1, PPIP5K2, TM9SF3, MYOM1, ACSL5, PHACTR2, PPP2R5C, FNDC3B, TRIO, LARP1, EHD1, MYO15B, SRSF11, LLGL2, PLCL2, KRT9, AGR3, SLC44A3, COBL, NPC1, ANP32B, CRIM1, PIEZO1, CTDSPL, WWP1, SDC4, MANSC1, PARD3, FMNL1, NT5C3B, ABI1, PFDN5, BOLA3, CENPU, SNTB1, TTC7A, RNF114, MPHOSPH9, FASTKD4, MTMR12, CNN2, VAPB, MORC3, TM9SF2, HMGN2, SECISBP2, KPNB1, GID8, XPO7, GAPDH, B4GALT1, ATF7IP, TMOD3, DUSP11, ABLIM1, SMARCA4, SHANK2, ST14, LSG1, ARPC2, EPB41L1, CMTR1, RMDN1, TECR, TG, MTHFD1, SSH3, SH3YL1, LTA4H, ZC3H13, ZCRB1, EXT2, GUCY2C, SH3RF1, LITAF, GNAS, ABHD17B, PRKCA, CD74, LUC7L, ZNF789, LGALS2, SNRPD3, SMIM19, HSPA4L, KRT8, PDIA4, PDZRN3, NEDD9, ITM2C, PDE4B, OBSCN, TGFBI, DCLRE1A, KRT18, HNRNPF, LDLR, HLA-B, ERC1, KHDRBS1, SF3A3, FUT8, SERPINA1, SPP1, MAP2K3, MAP3K6, PTPRD, WNK2, RRAS2, MON2, SAC3D1, NBEAL1, PTPRN2, MFHAS1, STAMBPL1, C9orf78, AAMP, GDI2, USP28, SPATS2L, FCGRT, HSP90AA1, EPB41L4B, SORT1, AQP9, NIBAN2, S100A9, LDHA, GPX4, CDH11, PTMA, RIF1, CPS1, CD109, USP3, BAG1, NUCLEOLIN, ZMYND8, DYSF, NCOR2, TMEM131L, GLS, FBN1, CREB3L1, CEP95, SMC5, JAZF1, PPP1R15B, XPC, PPM1B, UGP2, SUZ12, HOXA10, GRB2, PTP4A2, SP140, PTMS, CMIP, NDUFA10, NRDC, AAAS, APPL2, GDF15, ANKRD17, RALY, DCTN4, TC2N, ATE1, KCNE3, TAF11, TGM2, DLG5, SPRYD3, PHLDB1, BTBD19, RPN1, EPHA2, MLEC, PCSK6, SNRNP70, PUM2, HERC1, PDLIM1, TTC3, SMU1, TKT, DGKA, ZBTB16, TOX, H3C1, PLEKHA7, IL17RB, ALDH2, WASF2, HSPH1, DDX60L, PALLD, PRKAB1, LCP2, GOLGA5, TPM4, RBMS1, LSM4, EIF4B, PRXL2A, TRABD2A, PTPRG, EHBP1L1, CNDP2, DGKD, POLR1D, MPZL1, B3GNT5, NCF2, RAB7A, CARD11, EPHB2, SEMA3C, BTN2A2, TNS4, ABCC1, SLC7A1, ARHGAP35, ACOX1, AHNAK2, GPR160, LGALS3, AGPS, UBA2, H2BC5, ELF2, AXIN2, PRSS23, ICE1, ZNF143, AKNA, COL1A1, VPS53, NAMPT, MLPH, COL4A1, PLSCR1, GANAB, NEDD4L, PPP1R10, TMEM131, PRUNE2, LCP1, ITGA2, IGFN1, BAZ2A, UBC, ATP2B4, ANKRD10, IL1B, ATR, RAB1B, KRI1, APBB2, RELA, FSIP2, TET1, WRN, ZNF778, SMTN, PARP14, MSH3, KLHL28, COPS3, MAN1B1, COL27A1, LYRM1, SEC24B, PRKDC, ITPR3, EPPK1, TMEM123, HNRNPA1, RGL2, SNX17, PARP4, MUC13, BIN1, PPP2CB, DAP3, SORL1, SH2D3C, NECTIN4, ARFGEF2, CHD4, PLEKHA5, SPG11, SLFN11, TAB2, ELAPOR1, ZFP36L1, NFIB, TRIB1, ARL6IP5, MISP, HDLBP, RAD21, TPI1, RFX3, ATL3, CLTA, STK24, CD9, THBS1, TIPARP, SQLE, MX2, EXOSC2, BHLHE40, JMJD6, EIF3D, NHSL1, AGR2, GNE, EWSR1, AVEN, SEPTIN9, VAV3, SCAMP2, BCL2A1, MVP, BICRAL, PLCD3, YWHAB, NIPSNAP2, ANXA11, STIM2, SERINC2, GLYCTK, YY1AP1, KANK1, LRP1, ZBTB38, PROS1, SNX6, PAXIP1, PJA2, AP1AR, DHCR24, AP2S1, URI1, MYADM, RIOK1, MFGE8, BAG3, OGFOD1, RMDN3, PLEK, SAFB, FGD6, RHOF, SLC22A3, ASRGL1, MDH2, PTCH1, LEMD3, APCDD1, LAP3, ITGA6, EML3, CLINT1, TIAL1, NSD2, LAMA2, POLG, PROM1, WLS, CCT4, ZDHHC7, EEF1A1, KNTC1, TRMT61B, NCBP3, NOP53, MYRIP, KRT19, PHLDA1, NCAPD3, CD55, EIF2D, SRGN, KYNU, GOSR1, PPP4R2, ARHGAP18, HTT, HIF1A, ZFP36L2, RANGAP1, TUBB4B, FLNC, ZBTB7A, LRRC8D, SRBD1, ZNF586, UBR3, TRAK1, NUFIP2, STK3, COBLL1, PMPCB, HADHA, CSNK1D, SLC44A2, VASP, PLEKHA6, FGGY, ID3, RNF14, ERGIC1, ZBTB1, HAAO, MYRF, SLC11A2, YWHAZ, SRP72, APP, TOP2A, UBAC2, RALGAPA2, DIS3L, AP2B1, MTFR1, EZR, NIN, SLC2A3, TAGLN2, ATP10B, FPGS, CHD7, B4GALT2, CEP57, TRRAP, MEGF8, ANKS1A, FGFR1, ZCCHC14, TRIT1, PUM1, ATG16L1, TNIP1, IFI44, RAB11A, TCHP, GMCL1, ILF3, EXOC3, FLOT1, ZBTB17, LRRC59, DCUN1D3, MIDN, SRPRA, H3C10, NAT10, BTF3, TBXAS1, GNA13, PLD1, CDC42EP1, CTDSPL2, DENND1A, ENO1, TMEM176B, HNRNPA2B1, PAK4, RTN4, MRPL48, PLXND1, TIMM50, EXT1, TJP1, DNMBP, SYNE1, RNF43, SENP6, RHOB, KTN1, AFAP1L2, FKBP1A, STK39, EZH2, SSRP1, EIF2B5, CREBZF, IREB2, DNAJB1, MICAL2, ITPR2, FTL, PFKFB2, BCL2L12, YTHDF3, TSPAN12, SMAP2, TIMELESS, TK2, DSP, TAF4
Column: 41586_2022_5311_MOESM9_ESM.xlsx-Fig_2e-Unnamed_3

Genes (507): SNX17, ASRGL1, SQLE, SH2D3C, SEMA3C, KRT19, AXIN2, JMJD6, TECR, SSH3, GOSR1, EML3, AGR3, ARHGAP35, MAP2K3, BHLHE40, PPP1R15B, UGP2, LGALS3, EXOC3, C9orf78, PLEK, TAB2, RAB11A, TUBB4B, XPC, TBC1D14, SUZ12, TK2, YWHAB, USP3, CNDP2, SMAP2, URI1, ITM2C, TNS4, ZNF778, MANSC1, ZBTB16, CRIM1, KRT8, TCHP, SDC4, SAC3D1, USP28, MAP3K6, JAZF1, RFX3, PUM2, RMDN1, MYADM, PLEKHA7, APBB2, TRRAP, SPRYD3, LRRC59, SLC22A3, OGFOD1, NECTIN4, PLEKHA5, CDH11, WASF2, HOXA10, AFAP1L2, BTN2A2, DHCR24, TPI1, ZNF586, MYO15B, DAP3, LARP1, TMOD3, PARP14, NIBAN2, COL4A1, AVEN, LEMD3, LRP1, GRB2, ILF3, TM9SF2, ZMYND8, UBR3, LUC7L, RELA, LSM4, PDE4B, YWHAZ, GPX4, EPHA2, CTDSPL2, DIS3L, FASTKD4, TAF4, TMEM123, CNN2, TOX, SMU1, TRMT61B, CSNK1D, ZNF143, WLS, AGR2, RRAS2, TJP1, AGPS, SH3RF1, PRKAB1, MLPH, NIPSNAP2, ZC3H13, TRIO, HSPA4L, PARP4, PLEKHA6, SMC5, CEP57, S100A9, CDC42EP1, HSPH1, TTC3, DUSP11, GNAS, VAV3, LAMA2, SERPINA1, PPIP5K2, NT5C3B, IGFN1, DCLRE1A, MLEC, RIF1, BCL2L12, ERC1, SPG11, SLC11A2, ABLIM1, NIN, SMTN, PTCH1, CHD7, DCUN1D3, ARHGAP18, CREBZF, EEF1A1, AQP9, SAFB, LLGL2, ZBTB1, PLD1, RAB7A, EHD1, NHSL1, EPB41L4B, DNMBP, PLSCR1, PROM1, ZDHHC7, APP, SLC2A3, KYNU, SPATS2L, ITGA6, MAN1B1, KCNE3, AKNA, CEP95, PTPRD, SLC44A2, CLINT1, EZR, MSH3, PLCL2, TAF11, AAAS, ATF7IP, ZBTB7A, TET1, BAZ2A, PPP2R5C, ELF2, ZCCHC14, KRT18, AP2S1, LSG1, RHOB, NAT10, PPP4R2, SEC24B, DCTN4, CARD11, FPGS, EXT2, AAMP, IFI44, LDLR, KPNB1, VPS53, PLXND1, PHACTR2, PIEZO1, SMIM19, PRKCA, EHBP1L1, HAAO, BCL2A1, PRXL2A, BOLA3, HTT, LTA4H, TTC7A, WWP1, BICRAL, ARL6IP5, ANKS1A, HADHA, PUM1, ALDH2, ATE1, FBN1, SOD2, PLCD3, CD74, SNRNP70, KHDRBS1, APPL2, SHANK2, TRAK1, EIF2D, SNTB1, WRN, SLC7A1, RGL2, GDI2, SCNM1, NUFIP2, TIMM50, TOP2A, NUCLEOLIN, TBXAS1, ATP10B, FKBP1A, IL17RB, HNRNPA1, ARPC2, NEDD4L, EIF2B5, PJA2, ABI1, MEGF8, LGALS2, PHLDB1, HNRNPA2B1, RTN4, KANK1, H3C1, SORL1, GNE, TC2N, KLHL28, TGFBI, ZCRB1, EXOSC2, MFGE8, HMGN2, COL27A1, DSP, SLC44A3, COBL, RALY, RNF14, TIMELESS, NDUFA10, ERGIC1, LDHA, FGFR1, YTHDF3, NOP53, SLFN11, GLYCTK, ITGA2, ENTPD1, PTPRG, MPHOSPH9, CTDSPL, PTMS, ICE1, POLR1D, STK3, TRABD2A, CREB3L1, FNDC3B, MYRIP, SECISBP2, B4GALT1, NPC1, PARD3, PRSS23, NCF2, ABHD17B, PPM1B, SRP72, DGKD, KRT9, SENP6, CENPU, HIF1A, MORC3, CD109, PPP1R10, GOLGA5, UBAC2, EIF4H, STAMBPL1, STIM2, PRUNE2, FGGY, GLS, KRI1, DLG5, BTF3, STK39, LCP1, VAPB, DYSF, RANGAP1, BAG3, HDLBP, ST14, TMEM131, FSIP2, AP1AR, NBEAL1, TIPARP, EWSR1, DGKA, FTL, EZH2, ITPR3, PALLD, ZFP36L1, RALGAPA2, GDF15, TPM4, ELAPOR1, B4GALT2, HSP90AA1, MTFR1, PRKDC, BIN1, TSPAN12, APCDD1, PDIA4, ZBTB38, STK24, GMCL1, CPS1, ZBTB17, FLNC, SF3A3, MISP, UBA2, PFKFB2, MYOM1, PCSK6, TMEM131L, EXT1, CHD4, XPO7, ENO1, SRGN, IREB2, ACSL5, HNRNPF, SMARCA4, COPS3, MICAL2, NEDD9, PHLDA1, SNX6, VASP, SP140, PAK4, ITPR2, FGD6, PDLIM1, SORT1, CCT4, MTMR12, RAB1B, MX2, KNTC1, SPP1, ATP2B4, SCAMP2, LRRC8D, SNRPD3, MTHFD1, MFHAS1, TRIB1, TG, OBSCN, FLOT1, NCOR2, FUT8, ARFGEF2, NSD2, TGM2, MIDN, RHOF, TNIP1, POLG, CMIP, COL1A1, PFDN5, FMNL1, MVP, ANXA11, H3C10, SRSF11, PDZRN3, SYNE1, MYRF, HERC1, MUC13, ABCC1, DNAJB1, MRPL48, PTPRN2, EPPK1, EIF4B, GID8, PAXIP1, LITAF, AP2B1, ATL3, UBC, GUCY2C, ID3, HLA-B, MON2, RNF114, RMDN3, DENND1A, WNK2, LCP2, ACOX1, H2BC5, MDH2, IL1B, TKT, GAPDH, MPZL1, PTMA, THBS1, ZFP36L2, TM9SF3, AHNAK2, ZNF789, GNA13, NRDC, RAD21, CD9, SSRP1, B3GNT5, ANKRD17, KTN1, PROS1, NCBP3, ATG16L1, SERINC2, NCAPD3, ANKRD10, SRPRA, SRBD1, TIAL1, ANP32B, RNF43, EIF3D, RIOK1, EPB41L1, BAG1, SH3YL1, GPR160, PTP4A2, YY1AP1, NFIB, TMEM176B, ATR, DDX60L, PMPCB, CMTR1, LYRM1, EPHB2, CD55, LAP3, NAMPT, CLTA, RPN1, TRIT1, GANAB, PPP2CB, FCGRT, RBMS1, BTBD19, TAGLN2, COBLL1
Column: 41586_2022_5311_MOESM9_ESM.xlsx-Fig_2e-Unnamed_4

Genes (71): DUSP16, GRIN2A, MAP2K1, HNF1A, NBEA, PMS2, BRAF, EPHA3, ATM, SOX9, TCF7L2, NIN, MLH1, TP53, PCBP1, MAP2K4, BRCA2, ACVR2A, RNF6, SMAD3, ERBB3, FBXW7, MTOR, ARID1A, BCL9L, KRAS, ERBB2, CCDC6, SMARCA4, AMER1, FAT3, TBX3, USP6, POLE, FLCN, BCOR, PTPRC, MAP3K1, RNF43, MSH3, CTNNB1, EGFR, SIRPA, WNK2, ARID1B, TGFBR2, NCOR2, BIRC6, EP300, MLH3, BCL9, SMAD4, APC, CARD11, PTEN, BCORL1, DICER1, MYH9, HSPG2, NF1, PIK3CA, HRAS, GNAS, TGIF1, FAT4, FANCD2, PTPN11, LATS1, PPP2R1A, MSH6, MSH2
Column: 41586_2022_5311_MOESM10_ESM.xlsx-Fig3a-gene

Genes (66): GPATCH1, MTF2, ROMO1, SCML4, CALM3, ZNF862, MSL3, USP4, STRA6, RYR1, SLC15A4, SLC25A30, KAT6B, CIITA, KRT9, NDRG2, LRP11, DYRK1A, DENND4A, DGCR8, UBE2E3, SLC24A1, SYNE1, RMDN1, LRRC28, ALDOA, MACROD1, NEK11, ATG10, ALDOB, AEBP1, A1CF, PIGL, PGPEP1, SSBP1, SF3A2, PIM1, ZNF736, TMEM45B, USP46, USP48, DERA, GOLGA6L10, HEXD, LRRC37A3, HP1BP3, ACTR3C, SLC8A1, SH2D3C, UQCR10, CYP4F2, VAMP7, CTNNA1, CPOX, EME2, MFGE8, SPTAN1, RHOU, GSTP1, TRIM41, EFNB2, SF3A1, KRIT1, GPRC5C, RER1, SRGN
Column: 41586_2022_5311_MOESM8_ESM.xlsx-Fig_1e-Unnamed_29

Genes (1492): PTTG1, BCL9, SLF2, EPB41L1, TMEM164, HSPB1, TRIR, CYP2S1, HNRNPC, ERICH1, TIMCC, NRP2, SUB1, LCN2, GNL1, NCAPD2, POLR1C, NBR1, FBXO21, RNF167, TBCK, LMNA, NBN, TLE2, PYCARD, DHRS7, PLXND1, POLR2K, SGSM1, NR4A1, MIDEAS, ATP6V0D1, DOK4, ATP5PF, UTP15, RNMT, CELSR2, NUP107, USH1C, TTYH3, MYBL2, TCF12, TRIM8, DIS3L2, PARP1, DCPS, CABLES1, SLC25A11, TSC22D1, ME1, TSLIG3B, NMI, CCNK, ERAP2, ARHGEF1, PEBP1, C6orf89, MTMR3, TRAK1, TOMM40L, CCNJ, ORC1, MRTO4, SLC44A3, POC1A, CHD1L, EIF2B3, GPI, BRAF, BRCC3, ZNF875, POF1B, MFAP1, MTG2, EHBP1, RYR1, SCD, KIFC3, SPCS1, CCDC88A, PLIN2, TPM1, RNF181, TESK1, RNASEH2B, POLD2, PIP4K2C, CHD1, PSME3, UBP1, PTEN, TADA2A, DDAH2, AEBP1, FUNDC2, KLC4, CLSTN3, IDNK, DUSP22, PDXK, MRPS34, SMG9, RBBP7, NOMO3, PELP1, IK, UQCRC1, PPM1D, PWP1, PTPA, KYAT3, MLKL, PARVB, RBP2, DOCK4, KNOP1, CDH11, CDK2, GCC1, CDC50A, GRK5, ZBTB18, TRIM3, CLIC1, VIL1, COX6B1, GBP1, TMEM11, G3BP2, CMIP, MTCH1, ZNF324, NUDCD2, PLEKHA2, C19orf12, EOLA2, SYNJ1, COL12A1, PARP10, PTPN2, CDC23, RIPK1, TNFAIP1, DPH2, ZNF440, SLC8A1, TM4SF1, FAAH, MGAT1, H3C7, ZFP36L1, STK39, NAPA, HEPH, COQ6, PPP2R3B, BTBD9, ASH2L, FAM120AOS, ANLN, TAPBPL, PPP2R1A, DLGAP5, LUC7L3, INTS1, PHYH, STAT6, SYNPO, GIPC1, ARHGAP4, DNAJC11, NPHP4, DAZAP2, DDIAS, RRP8, HNRNPR, TMEM185A, FLNC, CALM1, TACC2, BRAT1, UQCRQ, NOLC1, SLC39A8, FARSA, GUCY2C, NDUFS8, CLINT1, C1orf122, IFT81, FASTKD1, DESI1, CD46, AMOTL1, SMU1, RPS6KA3, HSPA9, EPC2, LPCAT3, IST1, STYXL1, PICALM, ALDH1A1, DYSF, GFUS, H4C1, TFG, TBC1D22B, PPP3CB, EPB41L5, TBL1X, NDUFV3, GSTP1, CYBC1, CSNK2A1, WDR45, LGR5, CYSTM1, ROCK2, FARP1, CLPB, NFATC2, UBA2, GRIN2D, AP3B1, PHF20, BFAR, TNS4, B3GNT5, COL6A1, GPRIN3, MELK, AKR1B1, ZNF646, MED13, TMEM132A, ARAP3, ZC3H13, MAPRE1, GM2A, HIPK3, RAB2A, COL7A1, ZNF26, ZNF639, CDS1, LGALS1, ERN1, NXPE1, ZNF664, RRAS2, ALDH1L2, ANKRD22, UBXN7, PPP1R37, SMG1, INTS7, CXCL1, PAFAH1B2, PTPN4, HARS1, AMFR, CAB39, NPAS2, ZNF91, C6orf132, SNX14, NFIX, SNU13, ABT1, UBE2Z, SAV1, HDAC5, ANKRD12, DCAF15, DBN1, ATP6V0E1, PSMA3, ZER1, ZNF765, SETBP1, HLTF, SLC38A1, GSTO1, SARAF, SLC20A2, BORCS5, FBXO7, SMAD2, ATP8A1, PRPF38A, TARBP2, MRFAP1L1, ACTG1, BPNT2, HS6ST1, RABGAP1L, TCTN2, PPP6C, RMC1, HOXA10, KLF3, TIMM8B, SRC, DAD1, NUP62, IQGAP3, STXBP3, TMEM109, PARD6B, SOCS6, RAB35, PKN2, PANK3, ITGB6, HNRNPU, LGR4, PI4KB, PTPN1, RNF44, ENC1, UHRF2, TNPO1, MAP2K3, TADA3, ERBB3, HMGB1, UACA, ARL2BP, GSKIP, LAMTOR4, PLXNA3, CGNL1, SPARC, H4C2, FOXP4, PRRC2A, GAS6, XAF1, NDUFAF7, IDUA, OCIAD2, PEX14, PLSCR4, SMYD4, ANXA5, RBBP8, GDI2, TFF3, VPS13A, PRR11, NEB, DSTN, RPS6KA4, COX7A2, CDC27, WDR3, TSPYL2, IFNAR1, CDC25A, FHOD3, COL5A2, DDC, FBN1, ETHE1, COQ2, GYS1, NUP98, ME3, CREB3L1, PPP1R36, GNAS, BCL3, SLC25A20, MTM1, BTF3, NIF3L1, SHPRH, FABP2, GALNT10, DDR1, EDEM3, RFC2, PIGT, PSMD14, B3GNT2, ELP4, MTHFD2, MAP2K4, ITGA9, CD151, ASCC3, NOTCH2, PDXDC1, SLC39A5, TMC7, HMGN4, NKAPD1, CCDC34, CMSS1, PDLIM1, RIOK3, GAPDH, NELL2, MLLT1, HNF4A, SLC2A13, KLHL5, COG2, TOP2B, L3MBTL1, LARGE2, THAP5, ZNF93, AFMID, PHKA2, EHF, IMPA2, EIF2S2, DPP4, SERINC3, MST1R, CBFA2T2, ISG20L2, GPAM, H2AC8, ASXL2, ITPKB, SOX9, WDFY2, H3C2, CDC25B, NT5DC2, ROBO1, YKT6, GDA, RBM14, PGGT1B, LRP8, EXOSC5, WNK4, MAP2K5, COL3A1, ERAP1, H2BC9, YBX1, CCDC88B, RFC4, FOXP2, WDR1, ANP32A, CPLANE1, OTUD7B, EHMT2, TNRC6B, CRTC3, FN1, BACE2, FASTKD4, PLEKHG3, NPM3, ELF2, SIK2, CCNB1, CABIN1, IDH3A, BPTF, SLC25A43, PRDX3, CUL9, SLC39A11, TPCN1, CHP1, SLC26A6, MTMR11, EIF6, SLC30A7, EPHB4, ZNF443, PDIA6, OAS1, SET, USP54, TRIT1, TMEM14C, TMTC2, PIP5K1C, SLC30A1, LMAN2, BIRC3, COL1A1, OBI1, AFG2A, DCAF12, F2R, KDELR1, DHX15, TPM3, POLR3GL, UBALD2, SECISBP2, CCSER1, PPIH, APP, LSR, PDP1, DNAH14, PPFIA3, HMGCS1, PLRG1, COL1A2, AURKAIP1, PPP2R5A, GMPR2, ASB6, SCN8A, IMPDH1, CCDC80, TRMT1, FBXL19, UBE2A, COPS6, CRKL, ABHD11, THY1, PGM2L1, PSMA4, H2AC6, ARPP19, TKT, LTBP1, CTDP1, HCFC2, HPS5, TMED4, RANGAP1, CEMIP2, COL5A1, RAP2A, ZNF740, RASEF, SPP1, LAMB1, CLCC1, GORASP1, NBPF10, GEMIN4, NCAPG2, H2BC21, ATXN7L3B, ZNF197, PRMT7, VPS11, TOM1, MKRN1, SEC61B, MTIF2, TANGO6, PUS7, UBR5, SRF, CHKA, ADPRS, EYA3, ATP6V1C1, AP2A1, COL6A3, HDLBP, L3MBTL2, EMB, SAT1, VAPB, JAK1, POM121C, SHTN1, SRPRB, LMAN1, BAZ2A, HSBP1, LFNG, STK35, USP43, PHKB, STT3A, RRP36, NIFK, NDFIP1, DSE, TLR1, ASB9, TP53BP1, CPE, UNC50, AMOTL2, COX7C, POMP, PYGB, TMX3, NAA15, MCM2, CRIM1, PLCD3, CCDC93, RIOK2, SLC25A36, ADAMTS9, LARS2, LMNB2, CD2AP, RUVBL1, GPALPP1, CCAR1, ANKIB1, CHAMP1, JAG1, PLEC, TPD52, TJP1, PHACTR2, PPP2R1B, MT1F, IL20RA, TM7SF3, DNAJC22, ELMOD2, NAPRT, FGFR1, SMARCC2, FGFR2, ZFX, RBM17, DGKH, MAP3K20, VWA5A, CWC15, TIMM13, DNAJC5, NFKBIE, GMCL1, TFRC, ADI1, HEBP2, SHMT1, AP1AR, MLF2, SLC61A1, DMD, AGO3, RUBCNL, ARHGAP17, HNRNPA2B1, RPUSD2, INPP5A, NR1I2, CXCL14, NSD2, AGPAT3, WDR74, GPD1L, PPP1R7, AGAP9, MUC5B, SINHCAF, MED1, PIGH, LBR, HNRNPA3, RFC1, TMEM214, PLCB1, RPAP2, SORT1, SLC45A4, ABHD2, H3C11, MKRN2, CHMP4B, ALG14, ATP6V0B, TPR, DCTPP1, ANGEL1, TNIK, CELSR3, UBE3C, MTSS1, ZMYM4, KMT2D, MEF2C, ZCCHC17, RUNX1, COG7, NUBP1, HSPA8, NOSIP, SFT2D2, TMT1A, USP40, PIGN, EFCAB7, PLEKHG4, SLC25A44, HNRNPM, NCAPH, NUDT16L1, PLA2G7, KLF11, YES1, GRSF1, CARD11, BOD1L1, CDX1, TBC1D10B, TJAP1, USP53, SRPRA, KLK1, TEX10, TMX2, TRADD, PSMD12, DDR2, NUS1, LGALS4, HSPH1, SENP5, IRF1, UBE2N, NUP214, PIK3CG, SDC4, PLCB2, LPIN1, SEMA5A, TRIM23, SYTL5, DNAJC10, OSBPL9, AKAP9, MED25, SLC6A6, KMT2E, ZNF451, ASH1L, XPR1, IRAK1, KLHL18, CHCHD2, ABRAXAS2, RAB4A, APTX, TOB2, PATL1, ZDHHC1, DEPTOR, ATE1, NCEH1, ZNHIT6, ETS2, TSC2, CCDC137, MIX23, SRSF11, TEX264, NCBP2, PFKFB3, BANP, SYT7, LARP7, CAMK1D, CTBP1, TRUB2, PPP1CB, UBE2H, DTX4, TYW1B, ESF1, OSTC, FDXR, EEPD1, ARRDC4, SFPQ, EIF2B1, USP25, CYBA, PLS3, VTI1A, PSMA7, SPR, CLIP2, HBEGF, UBE2C, DNAJC9, ZBTB35, CD47, ENGASE, VAMP7, SF3B1, SACK1E, HSD11B2, LIG1, RPAIN, CXXC1, POLR2B, BOD1, TICAM1, SOX4, MBNL3, TBP, EARS2, POP5, WDR83, RDH10, CKAP4, CDC5L, APOO, MDK, VIPR1, CD2BP2, TANC1, GRK6, INCENP, TRIP12, FCER1G, HMGN5, MND1, TST, CMPK1, NR2F2, PTGFRN, SLC7A11, ORC4, PDSS1, FCGRT, GMPPA, PEPD, ZNF701, PLK2, PCM1, ZNF552, SPG7, ACTB, CCDC7, TIMP3, TLDC2, ZNF207, CYFIP1, RP9, RBBP4, RNF168, DPCD, PTPRK, UBE2R2, ZNF830, SFXN2, WARS2, CCDC117, APLF, PRKX, SKA3, SLC35D1, SC5D, RBM42, LRATD1, PIGU, AKAP5, R3HDM1, PRIM2, GOLGA6L6, RNF128, ELAVL1, GPR15LG, SAMD9L, EHD4, CBL, PROCR, NSD3, PRSS23, PTMA, EXOC4, CDK11B, COL4A2, ALS2CL, OPTN, WASF2, H2AC19, ARHGAP1, ADCY7, GRB10, MON2, LHPP, ALDOA, CCZ1, NDST1, CBX5, XPNPEP1, SLC11A2, GIGYF2, SLC41A2, MMP2, MAP3K7, SFI1, ARMH3, AP1B1, CCNF, PABPC1, BLTP1, LGALS9, KIF21B, SERPINB5, SNRPB2, ACLY, COMMD10, MICAL3, JPT2, EPHX1, RESF1, P2RX4, ECI1, CFAP97, UBE2S, CBFB, DES, MPI, SLBP, ATP5F1D, PHF3, ANTXR2, STRIP2, TTC39A, TRIM16, ELMO3, H2AX, TMPO, ILF3, ATP2A2, RAD51C, PKIG, SLC44A2, DDX31, SLCO4A1, METTL13, PHLDB3, PRR5L, TLE3, ACTN1, ITGA1, KPNA2, B4GALT2, RIPOR1, EEF2KMT, RNPC3, BRD2, CFAP20, VCPIP1, CSK, GLMN, NDUFB11, ARHGAP26, ABCF3, ATG4D, TGFBI, LRRC45, GPSM2, GPATCH2, PCGF1, CUTA, PLCB4, GFPT1, ACAT1, MIEF1, IPO9, TAP1, IAH1, METTL2A, TUBGCP5, RIGI, ZDHHC5, NRDC, GATM, CERS2, FKBP9, TINF2, EEF2K, SNRNP70, BAG3, LOXL2, LRP11, ZNF600, MICU2, VEGFA, CBX2, RCBTB1, STX10, NFKB2, ZNF672, NDUFB2, WASL, DROSHA, ANXA3, SPAG7, IL22RA1, PCBD1, RCC2, DCAF6, TDRD7, LDHB, RNF31, JARID2, AXL, COL28A1, NR1H3, PGRMC1, SMC5, RBAK, NPNT, HAT1, NFKBIB, DCN, ORMDL2, FMNL2, SIPA1, CORO1B, NUP210, FMN1, ELF3, TRIM13, KIFAP3, ARHGAP11A, NEK6, SH2D3C, MACROH2A1, NET1, RRP9, CXCL16, CHAF1B, TWF1, GDPD3, ADNP, EPB41, PTMS, CREB3, NCF2, LUC7L, AFTPH, DTD1, NOA1, ABI1, LRRCC1, TCEA1, COPS5, P4HA2, PPARD, SQSTM1, LAMC2, PAPOLA, MTA2, H1-5, SELENOI, PAFAH1B3, BRI3, LCMT1, ATXN3, NCAPD3, TRIM31, ACVRL1, HNRNPF, NRP1, SH3BP1, RAC1, SPATA13, ADGRL1, TRIM24, ST13, YWHAG, SRRT, CYB5R3, FAH, MCF2L, SFXN3, STIM2, UBB, CYP20A1, YY1, SZRD1, PML, PCSK9, FHL2, SNX17, PDK3, TPRG1L, METTL3, F3, SLC12A4, PTBP3, MANF, NEDD9, CDK8, PITX1, CMTM4, HMGCS2, TMED3, CNOT9, SLC5A6, DHX30, HMGB2, GNL2, CD69, E2F5, ARFIP1, LSM7, PRKCD, C8orf33, SLC29A3, NDUFB6, TXNDC11, DMAC2, ZNF33A, ANP32E, EPN2, UROS, SREK1, TXLNG, CACYBP, RNF43, IFRD2, HOXA11, MYRIP, CAMTA1, CANT1, CDC6, TNRC6A, TLR4, LYN, SLC39A7, TRHDE, NDUFS6, TOP2A, NKAP, CHD2, RBM25, DNMT1, ATP11A, BCKDHB, MTAP, MYO5C, EPPK1, RYK, TBC1D30, ETFB, RNF40, INPP5K, MCMBP, MBD5, RARS2, NACA, SERGEF, RORC, LTBP3, POLA2, SMAGP, TULP3, TMBIM6, FAM221A, FNDC3B, ZNF783, NOMO2, TECPR1, FAM199X, SHOC2, JUP, DDX3X, APOOL, DRG1, SMC4, PLAGL2, LYPLA1, TAOK2, RUSC2, CPSF4, MDM4, FLNA, NEDD1, NOTCH3, ATP6AP1, ARMCX1, TIA1, U2AF2, HAUS2, GTF3A, MDM2, NCAPH2, RAB18, S100A4, MARK3, SORBS1, TCIM, IRS2, JPT1, TNIP1, CCDC25, ERI2, SFMBT1, TIPARP, ATG4B, H2BC17, EIF4G1, SSR4, EXD3, MXRA5, EVI5, EXT2, GPCPD1, EXOSC1, MAGED2, ARHGEF37, TFF1, MMP9, TNFAIP3, CSNK1G2, XRN1, KBTBD2, RPGR, SLC71A2, USP24, CTNNB1, NUCLEOLIN, PROM1, HSP90AA1, SPNS2, POSTN, TMEM220, AXIN2, ALDH1B1, RNGTT, ST3GAL2, H2AC13, RGS12, GTPBP10, RASGRP3, FNDC3A, MT2A, ERGIC3, NEMF, ZC3H18, GNPTAB, PKP3, SYNE2, ZBED1, GALC, GPRC5A, PIP4K2B, SLC1A4, LRRC28, ECI2, PSMD11, MBD1, LAPTM4A, TUBB, CAPN8, ITPR1, H1-4, CEP55, SNTB1, PKM, EVPL, ENAH, AIFM3, SKIC8, UBN1, AARS1, ZNF562, SUPT7L, AKR7A3, RHOB, COPB2, TRIM28, HNRNPD, PMS2, SLC7A7, COA3, SPINT1, ZNF12, LGMN, APEH, SERPINH1, ACTR1A, VAPA, ATP5MG, PDE3A, GYG2, ZNF184, MYADM, ESYT1, TMEM181, FXYD3, FAS, KRCC1, KTN1, POLR2G, DPY19L1, CPT1A, BTNL8, ACACB, ABHD12, PAN2, CAPZA1, TMSB4X, CHMP5, GRB7, ZC3H6, SLC37A3, ACTR1B, NAV2, REV3L, RBMXL1, HOXA13, CLDN7, LRATD2, GRB2, TCEAL9, KSR1, GTF2IRD1, KDM1B, RAP2C, MSLN, CLDN1, CCDC6, CEP70, CFAP44, KMT5B, FLT1, DEF6, AAGAB, ANKFY1, NFU1, PLXNB1, CTCF, DDT, CLIC4, CD164, AGMAT, EIF4E3, PVR, LPP, CEP112, RNF19A, SH3PXD2A, CFAP69, EPB41L2, KIAA1191, ABCA5, BAIAP2L1, SLC30A9, IGFBP7, MALSU1, ULK1, DDX42, SACK1B, PRSS8, NDUFV1, TPI1, SRP54, ACTN4, BAG6, GABARAPL2, ESRRA, RBM18, PMPCB, ZNF845, PARP3, PAIP2, H4C16, TUT7, STEEP1, MICU1, MMP14, DCUN1D3, SRFBP1, VPS33B, PGK1, FANCD2, AHSA1, MGAM, LCP2, NDUFAB1, ZFYVE1, TP53, UPF2, EIF5B, FXR2, PPP1R10, DVL2, DNM1, ANKH, PAPSS1, LIPG, KPNA1, PTP4A3, IFITM3, METTL8, IMPDH2, MGRN1, IGF2BP2, PTP4A2, APOL6, SP140L, NIT2, CENPF, OGFOD1, GPATCH11, KIF5B, NAT10, FMR1, VCP, DNTTIP1, PLEKHA1, RCOR3, GBA1, SERPINB6, ZNF805, SPIRE1, ARHGEF19, MCAT, PHLDA1, SPATA18, GPATCH1, H4C5, NELFE, MSH3, PSMG2, LTBP4, TGFBR1, TBC1D23, AVEN, WDR35, NAGPA, MTO1, NTMT1, TBC1D1, GRHL1, POLR1B, COL4A1, RGL1, MGAT2, SLC25A39, SDC1, MCU, SLC35E2B, PIK3R1, PNN, SAT2, SKIC3, ATP6V1A, LAMA4, ATP13A1, FBXW8, YJU2B, ZNF608, VPS36, SAFB, TNRC18, GTF3C1, SORL1, GJB1, ADGRG1, RPRD1B, SUV39H1, H2AC14, GIMAP2, SLC35A5, LMNB1, AFDN, LRRC41, IDH3B, PCYOX1, SETDB2, OTULINL, SEPHS2, SLC39A6, DDX20, ZNF417, MFGE8, RIF1, EMC1, CPSF6, PDHB, STING1, FBXW2, NFIA, GIGYF1, CPPED1
Column: 41586_2022_5311_MOESM8_ESM.xlsx-Fig_1f-Figure_1f_-_Expression_of_genes_which_had_significant_phylogenetic_signal_in_tumour_C554_n_1500_ordered_by_phylogenetic_tree_structure_scaled_by_gene; 41586_2022_5311_MOESM8_ESM.xlsx-Fig_1f-Unnamed_10

Genes (67): PCBP1, SOX9, LRP1B, HRAS, RNF6, EGFR, ERBB3, BIRC6, MAP2K4, GRIN2A, NCOR2, FLCN, BRAF, SMAD4, EPHA3, ARID1B, ACVR2A, PIK3CA, PTPRC, CTNNB1, MAP3K1, CARD11, GNAS, PARP4, SMAD3, RNF43, BRCA2, BCL9L, MTOR, APC, USP6, DUSP16, CCDC6, SMARCA4, FAT4, BMPR1A, EIF3E, TBX3, NIN, ERBB2, BCL9, TGIF1, FAT3, DICER1, FANCD2, TGFBR2, WNK2, HSPG2, ATM, SIRPA, EP300, SMAD2, MAP2K1, LATS1, PTEN, MYH9, TP53, KRAS, NF1, ARID1A, FBXW7, NRAS, TCF7L2, NBEA, KMT2C, PPP2R1A, PTPN11
Column: 41586_2022_5311_MOESM17_ESM.xlsx-Extended_Data_Fig_6a-Hugo_symbol; 41586_2022_5311_MOESM17_ESM.xlsx-Extended_Data_Fig_6b-Hugo_symbol

Paper: PMC9684078 (part 2 of 2)
